Paper: PMC8489679
Gene lists read by software from the paper's tables and supplementary files (Rummagene). Names were converted to human gene symbols, whatever the organism studied; row order is not kept.

Column: v1.xml-Table_1-Unnamed_0
Genes (7): ACTB GAPDH NPY NPY1R NPY2R NPY4R NPY5R

Column: v1.xml-Table_2_A-Unnamed_0
Genes (5): NPY NPY1R NPY2R NPY4R NPY5R
